Paper: PMC7805430 (part 1 of 4)
Gene lists read by software from the paper's tables and supplementary files (Rummagene). Names were converted to human gene symbols, whatever the organism studied; row order is not kept.

Column: 13073_2020_823_MOESM5_ESM.xlsx-neutrophil_subtypes-Table_S4_neutrophil_subtypes
Caption: consist of neutrophils, with comparable fractions of 79% on average (Additional file 2: Figure S**5**)  Additional file 5: Table S4. Granulocytes anno, differential genes and neutrophil subtypes
Genes (836): ABCA13, ACADVL, ACAP1, ACER3, ACTB, ACTG1, ACTN4, ACTR3, ADD1, ADD3, ADISSP, ADSS2, AGFG1, AGPS, AK2, AKAP9, ALDH2, ALDH3B1, ALDOA, ALOX5AP, AMPD3, ANKRD18A, ANKRD28, ANP32B, ANP32E, ANTXR2, ANXA1, ANXA3, ANXA4, ANXA5, ANXA6, AP1G2, AP1M1, AP1S2, AP2M1, AP3S1, APAF1, APMAP, APP, APPL1, ARF3, ARFGEF1, ARG1, ARGLU1, ARHGAP1, ARHGAP4, ARHGDIA, ARHGDIB, ARHGEF6, ARID1B, ARID2, ARID3A, ARL8B, ARMH1, ARPC1B, ARPC4, ARPP19, ASH2L, ATAD2, ATF4, ATP2A3, ATP5F1A, ATP5F1B, ATP5F1E, ATP5IF1, ATP5MC2, ATP5MC3, ATP5ME, ATP5MF, ATP5MG, ATP5MJ, ATP5MK, ATP5PB, ATP5PD, ATP5PF, ATP6AP1, ATP6AP2, ATP6V1F, ATP8A1, ATP8B4, ATXN2L, AZIN1, AZU1, B4GALT5, BANF1, BAX, BAZ1B, BDP1, BEX1, BLOC1S1, BMX, BNIP2, BPI, BRK1, BST1, BTF3, BUB3, C11orf58, C1orf162, C9orf78, CALM1, CALR, CAMKK2, CAMP, CANX, CAPG, CAPN1, CAPNS1, CAPZB, CAST, CAT, CBX3, CCAR1, CCDC125, CCND2, CCND3, CCPG1, CD164, CD177, CD24, CD47, CD59, CD63, CDA, CDADC1, CDC37, CDK2AP2, CEACAM1, CEACAM6, CEACAM8, CEBPA, CEBPE, CEP350, CERS6, CERT1, CFL1, CFP, CHCHD2, CHI3L1, CHIT1, CHMP4B, CHPT1, CIDEB, CITED2, CITED4, CKAP4, CLC, CLEC12A, CLEC4D, CLEC5A, CLINT1, CLTA, CLTCL1, CMTM7, CNTRL, COL17A1, COLGALT1, COMMD6, COPE, CORO1A, CORO2A, COX4I1, COX5A, COX5B, COX6A1, COX6B1, COX6C, COX7A2, COX7A2L, COX7C, COX8A, COXFA4, CPNE1, CPNE2, CPNE3, CREG1, CRISP3, CS, CSGALNACT1, CSNK2B, CSTA, CTDNEP1, CTNNB1, CTSA, CTSD, CYB5R3, CYBA, CYBB, CYFIP2, CYP4F3, CYSTM1, DACH1, DBNL, DCAF10, DDA1, DDX46, DEFA1, DEFA1B, DEFA3, DEFA4, DEGS1, DEK, DGKA, DHRS9, DHX15, DIAPH1, DIAPH2, DNAJC13, DNAJC5, DNAJC8, DNAJC9, DNMT1, DUT, DYNC1LI2, DYNLRB1, EDF1, EEF1A1, EEF1B2, EEF1D, EEF2, EIF1AX, EIF2AK1, EIF2S2, EIF3A, EIF3E, EIF3H, EIF3I, EIF3K, EIF4B, EIF4EBP2, EIF4G2, EIF5A, EIF5B, ELANE, ELOB, EMB, EML4, EMP3, ENO1, ENY2, ERG, ERH, ERO1A, ERP29, ETHE1, EZR, FAM107B, FAM111A, FAM217B, FAR2, FBXO9, FBXW2, FCN1, FDFT1, FERMT3, FES, FKBP1A, FLNA, FOLR3, FOXN2, FUBP1, FUT4, FXYD5, G6PD, GABBR1, GADD45A, GALNT1, GANAB, GAPDH, GBE1, GDI2, GGNBP2, GHITM, GLG1, GOLGA4, GPAA1, GPBP1L1, GPI, GRK2, GRK6, GRN, GSN, GSR, GSTO1, GSTP1, GUSB, GYG1, GYS1, H1-0, H1-10, H2AZ1, H2AZ2, H4C3, H6PD, HADHA, HCST, HDGF, HDLBP, HINT1, HK3, HLX, HM13, HMGA1, HMGB1, HMGB2, HMGN1, HMGN2, HNRNPA0, HNRNPA1, HNRNPA2B1, HNRNPA3, HNRNPAB, HNRNPD, HNRNPDL, HNRNPF, HNRNPH1, HNRNPLL, HNRNPM, HNRNPR, HNRNPU, HNRNPUL1, HP, HP1BP3, HPS1, HSP90AA1, HSP90AB1, HSP90B1, HSPA1A, HSPA8, ID2, IGFBP7, IKZF1, ILF3, ILK, INHBA, IPCEF1, IRAK3, IRF2BP2, ITGAM, IVNS1ABP, JDP2, KCNAB2, KDM1B, KDM6A, KHDRBS1, KHSRP, KIAA0930, KIF1B, KIF5B, KLF5, KLF7, KTN1, LAIR1, LAMTOR1, LARP1, LARP4B, LCN2, LDHA, LENG8, LGALS3, LIMS1, LMAN2, LNPEP, LNPK, LPGAT1, LRRFIP2, LTA4H, LTF, LUC7L3, LYZ, MACROH2A1, MAP2K1, MAP2K2, MAP3K8, MAPK1IP1L, MAPKAPK3, MAPRE1, MARCHF6, MAVS, MAZ, MBOAT2, MCEMP1, MCU, ME2, METTL9, MGAT4A, MICAL1, MICU1, MIS18BP1, MKI67, MMP8, MMP9, MPO, MROH6, MRPL51, MRTFA, MS4A3, MSRA, MT-ATP6, MT-ATP8, MT-CO1, MT-CO2, MT-CO3, MT-CYB, MT-ND1, MT-ND2, MT-ND3, MT-ND4, MT-ND4L, MT-ND5, MTDH, MYH9, MYL6, MZT2B, NACA, NAP1L1, NAPRT, NASP, NCBP3, NCKAP1L, NCOA7, NCOR1, NDUFA1, NDUFA2, NDUFA3, NDUFB1, NDUFB11, NDUFB2, NDUFB4, NDUFB9, NDUFC1, NDUFS5, NDUFS6, NEDD8, NFATC2IP, NFKBID, NKG7, NKTR, NLRC4, NOL7, NONO, NPM1, NPTN, NSA2, NSD3, NSUN5, NUCB2, NUCKS1, NUCLEOLIN, NUDT3, NUSAP1, NXF1, OAZ1, OGDH, OLFM4, OLR1, ORAI1, ORAI2, ORMDL2, OSCAR, OST4, OTULINL, P4HB, PA2G4, PABPC1, PABPN1, PADI4, PAG1, PARK7, PAXBP1, PCMT1, PCNA, PDE4D, PDHA1, PDIA3, PDXK, PDZD8, PFDN5, PFKFB2, PFKFB3, PFN1, PGD, PGK1, PGLYRP1, PHACTR2, PHYKPL, PIK3CB, PIK3R1, PIP4P2, PKM, PKN1, PLAC8, PLBD1, PLEKHA2, PLP2, PNN, PNP, PNPLA2, POLE3, POLR2G, POLR2L, PPDPF, PPIA, PPM1G, PPP1CA, PPP4R3B, PRAM1, PRDM2, PRDX5, PRDX6, PRKAA1, PRKCSH, PRMT2, PRP4K, PSMA7, PSMB1, PSMB2, PSMB7, PSMC5, PSMD13, PSMD7, PSMF1, PTBP1, PTDSS1, PTGES3, PTMA, PTPN18, PTPN22, PTPN7, PUM1, PYGL, QSOX1, RAB13, RAB18, RAB27A, RAB31, RAB32, RAB5B, RAB6A, RACK1, RAD23A, RAE1, RAN, RANBP9, RAP1B, RASSF1, RBM17, RBM3, RBM38, RBX1, RCOR1, RCSD1, REEP5, RETN, RFLNB, RGCC, RGL4, RHOA, RIOK3, RNASE2, RNASE3, RNASEH2C, RNH1, ROMO1, RPL10, RPL10A, RPL11, RPL12, RPL13, RPL13A, RPL14, RPL15, RPL18, RPL18A, RPL19, RPL21, RPL22, RPL23, RPL23A, RPL24, RPL26, RPL27, RPL27A, RPL28, RPL29, RPL3, RPL30, RPL31, RPL32, RPL34, RPL35, RPL35A, RPL36, RPL36AL, RPL37, RPL37A, RPL38, RPL39, RPL4, RPL41, RPL5, RPL6, RPL7, RPL7A, RPL8, RPL9, RPLP0, RPLP1, RPLP2, RPN1, RPN2, RPS11, RPS12, RPS13, RPS14, RPS15, RPS15A, RPS16, RPS17, RPS18, RPS19, RPS2, RPS20, RPS21, RPS23, RPS24, RPS25, RPS26, RPS27, RPS27A, RPS28, RPS29, RPS3, RPS3A, RPS4X, RPS5, RPS6, RPS7, RPS8, RPSA, RRAGD, RRBP1, RRM2, RSL24D1, RTN4, RUNX1, S100A12, S100P, SACS, SCAMP2, SCFD1, SCP2, SCPEP1, SEC11A, SEC31A, SEC61G, SEC62, SEC63, SERBP1, SERF2, SERPINB1, SERPINB10, SERTAD2, SET, SFPQ, SLC22A15, SLC25A5, SLC2A5, SLC35H1, SLC36A4, SLC39A11, SLC44A1, SLC51A, SLC71A2, SLC75A1, SLCO4C1, SLPI, SLTM, SMC1A, SMC2, SMC3, SMC4, SNRPB, SNRPD2, SNRPD3, SNRPG, SNU13, SNX3, SON, SORT1, SPCS1, SPCS3, SPG21, SPINT2, SPN, SPTAN1, SPTBN1, SREBF2, SREK1, SRP14, SRP72, SRPRA, SRRM1, SRSF10, SRSF11, SRSF2, SRSF3, SRSF7, SRSF9, SSBP1, SSR3, SSR4, STIM1, STING1, STK38, STMN1, STMP1, STOM, STXBP5, SUCLG1, SUCO, SUGP2, SUMO2, SUMO3, SUN2, SURF4, SUSD3, SVIP, SYK, SYNCRIP, SYNE1, SYNGR2, SYTL1, TAF15, TBC1D2B, TBCA, TBCB, TCN1, TECR, TENT5A, TES, TESC, TFDP1, TGOLN2, THOC2, TKT, TLE5, TMC8, TMCO1, TMED2, TMED9, TMEM170B, TMEM219, TMEM258, TMEM87A, TMPO, TMSB4X, TNFAIP8, TNK2, TNPO3, TOMM7, TOP2A, TOPBP1, TOR1A, TOR1AIP1, TP53I11, TPI1, TPP1, TPT1, TRA2B, TRABD, TRAPPC1, TRIM14, TRIR, TSPAN14, TSPAN2, TSPO, TSTD1, TUBA1B, TUBA1C, TUBB, TUBB4B, TUFM, TUT4, TYMS, U2SURP, UBA52, UBB, UBE2I, UBE2K, UBE2L3, UBE2Q1, UBL5, UCP2, UGCG, UGP2, UHMK1, UQCR10, UQCRB, UQCRFS1, UQCRH, UQCRQ, USP1, USP47, VAMP3, VAMP8, VAT1, VCL, VIM, VPS26B, VPS28, VPS29, VPS35, VPS54, VRK1, VSTM1, WASF2, WDFY2, WDR1, WDR83OS, XBP1, XRCC5, XRCC6, YBX1, YWHAB, YWHAE, YWHAH, ZBTB7A, ZBTB7B, ZC3H15, ZDHHC3, ZKSCAN1, ZNF207, ZNF787, ZNHIT1, ZRANB2

Column: 13073_2020_823_MOESM5_ESM.xlsx-neutrophil_subtypes-Unnamed_1
Caption: consist of neutrophils, with comparable fractions of 79% on average (Additional file 2: Figure S**5**)  Additional file 5: Table S4. Granulocytes anno, differential genes and neutrophil subtypes
Genes (16): APOL6, CARD16, DDX60L, EVI2B, FFAR2, IFI16, IL1RN, IL2RG, LIMK2, PARP14, PLSCR1, RIGI, SHISA5, SP110, TNFSF10, XAF1

Column: 13073_2020_823_MOESM5_ESM.xlsx-neutrophil_subtypes-Unnamed_2
Caption: consist of neutrophils, with comparable fractions of 79% on average (Additional file 2: Figure S**5**)  Additional file 5: Table S4. Granulocytes anno, differential genes and neutrophil subtypes
Genes (93): ADD3, ANXA1, ARLN, ATP11B, BNIP2, BST1, BST2, C19orf38, C1orf162, CAPG, CAST, CD177, CD44, CD55, CD63, CEACAM1, CFL1, CHD1, CKAP4, CR1, CTSB, CYBB, CYSTM1, DYSF, EIF4G3, EMB, FCER1G, FCGR1A, FGR, FKBP1A, GAPDH, GAS7, GCA, GPR160, GSTK1, GYG1, H2BC21, HEBP2, HK3, IDI1, IRF1, ITGAM, IVNS1ABP, JUN, KDM7A, KIF1B, KLF4, LAMTOR5, LAP3, LILRA5, LILRA6, LPCAT2, MAP2K6, MAPK14, MCEMP1, METTL9, MSL3, NUCB1, PCMT1, PFKFB3, PGD, PIM1, PJA2, PLAC8, PLBD1, PLIN3, PLP2, PPP4R2, PSTPIP2, PTPN1, RBMS1, RGL4, RIOK3, RPL28, RUNX1, S100A6, SAMSN1, SERPINB1, SLFN5, SNX3, STOM, STXBP2, TIMP1, TPM3, TPST2, TRAPPC1, TXN, UPP1, VNN2, WARS1, WSB1, XRN1, ZDHHC19

Column: 13073_2020_823_MOESM9_ESM.xlsx-G2_vs_G6_upDEGs-Table_S8_G2_vs_G6_upDEGs
Caption: Using patient cluster-specific DEGs as input (Additional file 2: Figure S7C, Additional file **9**)  Additional file 9: Table S8. Differential genes of groups G1-G6
Genes (1403): ABCA1, ABCA13, ABCA2, ABCB11, ABLIM3, ACCSL, ACER3, ACOD1, ACOX2, ACOXL, ACRBP, ACSL1, ACSL4, ACSS3, ACTA2, ACVR1B, ADAM17, ADAM32, ADAM8, ADAM9, ADAMTS2, ADAMTS3, ADGRE2, ADGRG2, ADGRG3, ADGRL2, ADM, ADORA2B, ADRA2A, AGFG1, AGPAT2, AGTPBP1, AGTRAP, AIM2, AK4, AKIRIN2, ALDH1A2, ALDH1L2, ALOX15B, ALOX5, ALOX5AP, ALPK1, ALPK3, ALPL, AMN1, AMOTL1, AMPH, ANKRD2, ANKRD22, ANKRD33B, ANKRD34B, ANKRD35, ANLN, ANOS1, ANXA3, AOC1, AP3B2, AP5B1, APBB1IP, APMAP, APOBEC3A, APOBR, APOL1, APOL2, APOL4, APOL6, AQP9, AREG, ARG1, ARHGAP11B, ARHGAP23, ARHGAP29, ARHGAP6, ARHGEF17, ARHGEF40, ARID5A, ARL11, ARL8A, ARLN, ARMC12, ARPC5, ARRDC4, ASAH1, ASGR2, ASPG, ASPH, ASPM, ASPRV1, ASS1, ATG3, ATP11B, ATP2C2, ATP6V1C1, ATP9A, AUNIP, AURKB, AZI2, AZU1, B3GNT2, B3GNT5, B3GNT8, B4GALT5, BACH1, BAMBI, BASP1, BATF, BATF2, BAZ1A, BCAT1, BCL2A1, BCL3, BCL6, BEND7, BHLHA15, BIK, BIRC5, BMAL2, BMP2, BMX, BNIP2, BPI, BRCA1, BRI3, BST1, BTBD19, BTN1A1, BUB1, BUB1B, C10orf105, C19orf38, C1RL, C1orf167, C1orf226, C3AR1, C5AR1, C5orf47, C8orf34, C8orf88, C9orf72, CA12, CA4, CAB39, CACNA1E, CAMKK2, CAMP, CAPG, CAPN13, CAPNS2, CAPZA1, CAPZA2, CARD16, CARD6, CASP1, CASP4, CASP5, CATSPER1, CAV1, CAV2, CAVIN3, CBS, CC2D2B, CCDC150, CCDC194, CCDC71L, CCIN, CCM2L, CCNA1, CCNA2, CCNB1, CCNB2, CCNE1, CCNE2, CCNJL, CCR1, CCRL2, CD14, CD163, CD163L1, CD164, CD177, CD274, CD55, CD58, CD59, CD63, CD82, CDA, CDADC1, CDC20, CDC25A, CDC42EP3, CDC45, CDC6, CDCA2, CDCA3, CDCA5, CDCP1, CDK1, CDK5RAP2, CDKN2B, CDKN2D, CDKN3, CDT1, CEACAM1, CEACAM3, CEACAM4, CEACAM6, CEACAM8, CEBPB, CEBPD, CENPA, CENPW, CEP19, CEP55, CES1, CETP, CFAP43, CFAP45, CFAP54, CFAP58, CFAP97D1, CFLAR, CHAC1, CHEK1, CHIC2, CHIT1, CHMP2B, CHMP4C, CHMP5, CHRNA2, CHST13, CHST15, CHST8, CHSY1, CIMAP1B, CITED4, CKAP2L, CKAP4, CLDN9, CLEC1A, CLEC1B, CLEC2B, CLEC4D, CLEC4E, CLEC5A, CLIC1, CLIC4, CLU, CMPK2, CMTM1, CMTM4, CMTM5, CMTM6, CNEP1R1, CNIH2, CNIH4, CNTNAP3, CNTNAP3B, COL17A1, COL23A1, COXFA4L3, CPD, CPE, CPEB3, CPEB4, CPNE4, CPXM2, CR1, CRACD, CREB5, CRISP3, CRISPLD2, CSF1, CSF2RB, CSF3R, CSGALNACT1, CSGALNACT2, CSRNP1, CST7, CTBS, CTRC, CTSA, CTSD, CXCL1, CXCL16, CXCR1, CXCR2, CYP19A1, CYP1A1, CYP1B1, CYP26C1, CYP7A1, CYRIB, CYSTM1, CYYR1, DAAM2, DACH1, DAPP1, DCC, DCST1, DDAH2, DDIAS, DDIT3, DDR2, DDX60, DDX60L, DEFA4, DEPDC1, DEPDC1B, DGAT2, DGKH, DHRS12, DHRS13, DHRS9, DIAPH3, DIO2, DISC1, DLC1, DLGAP5, DLL4, DNAAF1, DNAH7, DNAI7, DNAJC3, DOCK4, DOK3, DPY19L3, DPYD, DRAM1, DRC7, DRC8, DRD4, DSC2, DTL, DUSP1, DUSP3, DYNLT1, DYNLT5, DYSF, DYTN, E2F1, E2F3, E2F8, EBLN2, ECE1, ECHDC3, EDNRB, EFCAB12, EFCAB5, EGF, EGFL7, EHD2, EIF4E3, ELANE, ELL2, ELMO2, EMB, EMID1, EMILIN2, EMP1, ENPP6, ENTPD1, ENTPD7, EPAS1, EPB41L4B, EPCAM, EPSTI1, ERCC6L, ERG, ERGIC1, ERI1, ERLIN1, ESAM, ESCO2, ESPL1, ETS2, ETV7, EVI2A, EVI2B, EXO1, EXOC6, EXOSC4, EXT1, EYS, F2RL1, F3, F5, F8, FAM107A, FAM110B, FAM151B, FAM174B, FAM209A, FAM209B, FAM20A, FAM89A, FAM8A1, FAM90A1, FAP, FAR1, FAR2, FAS, FBN1, FBXL13, FBXL5, FBXO16, FBXO39, FBXO43, FBXO6, FCAR, FCER1G, FCGR1A, FCGR2A, FCGR3B, FEM1C, FERMT2, FERMT3, FES, FFAR2, FFAR3, FGD4, FGF13, FGF8, FGR, FHIP2A, FKBP5, FKBP9, FLOT1, FLOT2, FLRT2, FLT3, FMN1, FN1, FNDC3B, FNIP1, FOLR3, FOS, FOSL2, FOXC1, FOXM1, FPR1, FPR2, FRAT1, FRAT2, FRMD3, FRMD4B, FSTL1, FSTL3, FSTL4, FTH1, FURIN, FUT7, FYB1, FZD5, G0S2, GABRR2, GADD45A, GADD45B, GADD45G, GALM, GALNT14, GALNT2, GALNT3, GALNT4, GAPDH, GARIN1B, GAS2L1, GAS6, GASK1B, GBA1, GBP1, GBP2, GBP3, GBP5, GBP6, GCA, GCH1, GCKR, GCLM, GDF15, GGH, GINS1, GINS2, GK, GK3, GLA, GLDC, GLDN, GLIPR2, GLT1D1, GM2A, GNA13, GNA15, GNB4, GNG10, GNG5, GNG8, GNS, GOLGA8H, GP1BA, GP9, GPAT3, GPER1, GPR141, GPR160, GPR17, GPR27, GPR42, GPR84, GPRC5D, GPRIN1, GPX3, GRAMD1A, GRB10, GREM1, GRINA, GRN, GSDMC, GSG1L, GSN, GSTO1, GTSE1, GYG1, H1-5, H1-6, H2AC11, H2AC12, H2AC13, H2AC14, H2AC16, H2AC18, H2AC4, H2AC6, H2BC10, H2BC11, H2BC13, H2BC14, H2BC17, H2BC18, H2BC21, H2BC3, H2BC4, H2BC5, H2BC6, H2BC7, H2BC8, H2BC9, H3-3B, H3C1, H3C10, H3C12, H3C13, H3C2, H3C3, H3C7, H3C8, H4C13, H4C14, H4C4, HASPIN, HAUS4, HCAR2, HCAR3, HCK, HDAC4, HECW2, HERC5, HGF, HHEX, HIF1A, HIF3A, HINT3, HJURP, HK3, HLA-C, HLA-E, HLX, HMCN1, HMGB2, HMGB3, HMMR, HNRNPLL, HOXA10, HOXA9, HP, HPD, HPDL, HPGD, HPN, HPSE, HRH2, HROB, HSD17B13, HSD3B7, HSDL2, HSPA6, HTATIP2, HTRA1, HYCC2, ICAM1, ICAM5, IDH1, IDI1, IER3, IFI16, IFI30, IFI35, IFI44, IFI6, IFIH1, IFIT1, IFIT2, IFIT3, IFIT5, IFITM1, IFITM10, IFITM2, IFITM3, IFNAR1, IFNGR1, IFNGR2, IFT56, IGF1, IGF2BP3, IGFBP2, IHO1, IL10, IL10RB, IL13RA1, IL17RA, IL18R1, IL18RAP, IL1B, IL1R1, IL1R2, IL1RN, IL27, IL33R, IL4R, INAVA, INHBA, INHBB, INSC, INSL3, INSYN2B, IPMK, IQGAP3, IRAG1, IRAK2, IRAK3, IRF1, IRF2BPL, IRF7, IRS2, ITGA2B, ITGA7, ITGA8, ITGA9, ITGAD, ITGAM, ITGB3, ITGB4, ITPKC, ITPRID2, ITPRIP, JAG1, JAK2, JAK3, JCHAIN, JDP2, JPT1, JUNB, KAZN, KBTBD7, KCNE1, KCNG2, KCNJ15, KCNJ2, KCNK7, KCNMA1, KCNN3, KCTD14, KIAA0040, KIAA0825, KIAA1958, KIF11, KIF18B, KIF1B, KIF20A, KIF2C, KIF4A, KIFC1, KIFC3, KL, KLF14, KLF5, KLHDC8B, KLHL2, KLHL8, KLLN, KPTN, KREMEN1, KRT7, KY, LACTB, LAMB3, LAP3, LAPTM4B, LAT2, LCN2, LCT, LDHA, LGALS1, LGALSL, LHFPL2, LHFPL5, LHX4, LIG4, LILRA5, LILRA6, LILRB3, LILRB5, LIMK2, LIN7A, LIPN, LITAF, LMNB1, LMTK1, LMTK2, LOC102723475, LONRF3, LOXHD1, LOXL1, LPCAT2, LRFN1, LRG1, LRPAP1, LRRC25, LRRC39, LRRC4, LRRC70, LRRK2, LRRN1, LSMEM1, LSMEM2, LTB4R, LTBR, LTF, LY6E, LY6G6C, LY96, LYN, LYRM1, LYVE1, MAB21L3, MACIR, MAFG, MAK, MAN1A1, MAN2A2, MANSC1, MAOA, MAOB, MAP1LC3B2, MAP2K6, MAP3K20, MAPK14, MARCHF5, MARCKS, MBOAT2, MCEMP1, MCM10, MCTP1, MCTP2, MED12L, MEF2A, MEFV, MEGF9, MEIS1, MELK, MEP1B, MET, METTL9, MGAM, MGAM2, MGST1, MIDN, MILR1, MISP3, MIXL1, MKI67, MKNK1, MLKL, MLLT1, MMADHC, MMP19, MMP25, MMP8, MMP9, MMRN1, MND1, MNDA, MOSPD2, MPIG6B, MPO, MPZ, MROH6, MS4A4A, MSL3, MSRB1, MSRB2, MSRB3, MT2A, MTARC1, MTF1, MTHFD2, MTMR6, MTX1, MUC1, MXD1, MXD3, MXRA7, MYBL2, MYBPC3, MYD88, MYLK, MYO10, MYO1B, MZB1, N4BP1, NABP1, NADK, NAIP, NAMPT, NATD1, NBN, NCAPG, NCAPH, NCF2, NCF4, NDUFB3, NECAB1, NECTIN2, NEDD4, NEK2, NEXN, NFASC, NFE2, NFE2L2, NFIL3, NFKBIA, NFKBIZ, NHLH1, NIBAN1, NINJ1, NLRC4, NLRP12, NLRP6, NME8, NMI, NMNAT2, NOD2, NOL3, NOS1AP, NQO2, NR2E1, NRBF2, NRN1, NSG2, NSUN7, NT5C2, NT5C3A, NT5DC2, NT5DC4, NT5M, NTNG2, NTSR1, NUDT16, NUMB, NUP210L, NXN, NXNL2, OASL, OIP5, OLAH, OLFM4, OLR1, OMG, OOSP3, OPLAH, OPRL1, OR14J1, OR2B6, OR52B4, OR7C1, OR9A2, ORC1, ORM1, ORM2, OSBPL8, OSCAR, OSGIN2, OSM, P2RX1, P2RY13, P2RY14, P4HA2, PADI2, PADI4, PAG1, PAPPA2, PARP9, PAX3, PBK, PBLD, PCMT1, PCNX1, PCOLCE2, PCSK9, PCYT1B, PDCD1LG2, PDE2A, PDE6H, PDGFC, PDLIM7, PDSS1, PDZD8, PEAK3, PEAR1, PELI1, PFKFB2, PFKFB3, PFKFB4, PGD, PGLYRP1, PGRMC1, PGS1, PHACTR1, PHC2, PHF21A, PHTF1, PI3, PIK3AP1, PIM3, PIP4P2, PIWIL4, PKHD1L1, PKMYT1, PLAAT2, PLAU, PLAUR, PLBD1, PLEK, PLEKHO2, PLIN3, PLIN4, PLIN5, PLOD2, PLP2, PLPP2, PLPP3, PLSCR1, PLSCR2, PLTP, PLXDC2, PLXNC1, PNPLA1, POC1A, POLQ, POPDC1, POR, PPARG, PPP1R15A, PPP1R3B, PPP1R3D, PPP4R1, PPP4R2, PRDM5, PRDM7, PRKCD, PRKG1, PRL, PRLHR, PROK2, PRR16, PRRG4, PRSS12, PRSS27, PRTN3, PRUNE2, PSTPIP2, PTCRA, PTEN, PTGFR, PTGR1, PTPRH, PTTG1, PTX3, PXK, PXYLP1, PYCR1, PYGL, QPCT, QSOX1, RAB13, RAB19, RAB1A, RAB20, RAB27A, RAB31, RAB32, RAB33B, RAB3A, RAB5IF, RAB8B, RALB, RALGAPA2, RAP2C, RARA, RASGEF1A, RASGRP4, RBM44, RBM47, RBMS1, RBPJ, RCVRN, RELB, REM2, REPS2, RETN, RFX2, RGL4, RGS16, RGS18, RGS19, RGS2, RHBDF2, RHOBTB1, RHOG, RHOT1, RHOU, RIGI, RILPL2, RIT1, RMI2, RNASE1, RNASE2, RNASE3, RNASEK, RNASEL, RNF13, RNF135, RNF144B, RNF149, RNF19B, RNF208, RNF24, ROM1, ROPN1L, RP2, RRAGD, RRM2, RSAD2, RSPH14, RSPH9, RTN3, RTP4, RUMY2, RYR2, S100A11, S100A12, S100A6, S100A8, S100A9, SAMD15, SAMD8, SAMD9, SAMD9L, SAMSN1, SAP30, SAPCD2, SAT1, SATB2, SBF2, SBNO2, SCARF1, SCN1B, SCN2B, SCN5A, SCN9A, SCO2, SCPEP1, SCRG1, SCUBE2, SDC1, SDCBP, SDCBP2, SDHAF3, SEC14L5, SECTM1, SELENOT, SELL, SELP, SELPLG, SEMA3B, SEMA4A, SEMA6A, SEMA6B, SEPHS2, SEPTIN4, SERINC2, SERPINA1, SERPINB1, SERPINB10, SERPINB2, SERPINE1, SERPING1, SESN2, SEZ6, SFN, SFRP1, SGMS2, SH2B2, SH2D4A, SH3GLB1, SH3PXD2B, SH3TC2, SHCBP1, SHISA5, SHKBP1, SHOC1, SHOC2, SHOX2, SHROOM1, SHROOM2, SHROOM4, SIGLEC5, SIGLEC9, SIPA1L2, SIRPA, SIRPB1, SIRPD, SKA1, SKAP2, SKIL, SLA, SLC11A1, SLC12A6, SLC15A4, SLC16A3, SLC16A4, SLC1A3, SLC22A15, SLC22A31, SLC22A4, SLC25A37, SLC25A44, SLC26A8, SLC2A3, SLC2A5, SLC36A1, SLC37A3, SLC38A2, SLC40A1, SLC49A3, SLC49A4, SLC4A9, SLC51A, SLC5A9, SLC68A1, SLC6A1, SLC6A6, SLC71A2, SLC7A11, SLC8A1, SLC8A3, SLC9A1, SLC9A4, SLC9A8, SLC9D1, SLK, SLPI, SMAD1, SMAP2, SMARCD3, SMIM3, SNX10, SNX16, SNX20, SOCS1, SOCS3, SOD2, SOFU1, SORT1, SOS2, SPAG5, SPARC, SPATA1, SPATA2L, SPATC1, SPC24, SPC25, SPHK1, SPI1, SPINK8, SPOCD1, SPSB1, SQOR, SRGAP1, SRGN, SRPK1, SSH1, ST14, ST3GAL2, ST3GAL4, ST6GALNAC3, STAT1, STAT5B, STBD1, STEAP4, STK17B, STK3, STOM, STOX2, STX11, STX3, STXBP3, SUCNR1, SULT1B1, SYCP2, SYN2, SYNC, SYNPO2, TAAR1, TAFA2, TANK, TAP1, TARM1, TAS2R38, TBC1D8, TBKBP1, TCN1, TCN2, TDP2, TDRD7, TDRD9, TECPR2, TEDC2, TENM1, TFE3, TFPI, TGFA, TGFB1I1, TGFBR1, THRB, TICRR, TIFA, TIGD4, TIMM10, TIMP1, TIMP2, TIMP4, TIPE3, TK1, TLCD3B, TLR1, TLR10, TLR2, TLR4, TLR5, TLR6, TLR8, TMED8, TMEM119, TMEM123, TMEM140, TMEM150B, TMEM165, TMEM167B, TMEM170B, TMEM185B, TMEM253, TMEM260, TMEM38A, TMEM45A, TMEM54, TMEM70, TMEM92, TMIGD3, TMT1B, TMTC1, TNFAIP3, TNFAIP6, TNFRSF12A, TNFRSF17, TNFSF10, TNFSF13B, TNFSF14, TNNI2, TNNT3, TOM1, TOM1L1, TOMM40L, TOP2A, TP53I11, TP53I3, TPST1, TPST2, TPX2, TRAFD1, TREML1, TREML2, TRHDE, TRIB1, TRIM21, TRIM22, TRIM25, TRIM55, TRIM6, TRIM69, TRIM71, TRIM9, TRIP13, TRIQK, TRPM2, TRPM6, TSC22D3, TSEN34, TSPAN9, TSPO, TTK, TUFT1, TWIST2, TXN, TXNDC2, TXNDC5, TYMP, TYMS, UBAP1, UBE2C, UBE2D1, UBE2J1, UBE2L6, UBE2R2, UBE2T, UBTD1, UBXN2B, UCHL1, UGCG, UPB1, UPK3B, UPP1, USB1, VAMP5, VAPA, VASP, VCAN, VCPIP1, VMP1, VNN1, VNN2, VPS9D1, VSIG4, VSIR, VWA3B, WASF1, WDFY3, WFDC1, WNT11, WSB1, XCR1, XRN1, YIPF1, YWHAH, ZBP1, ZBTB7B, ZC3H12A, ZCCHC2, ZDHHC18, ZDHHC19, ZDHHC20, ZFP36, ZFP36L1, ZFYVE16, ZKSCAN7, ZNF117, ZNF215, ZNF222, ZNF230, ZNF267, ZNF281, ZNF319, ZNF366, ZNF396, ZNF429, ZNF438, ZNF443, ZNF467, ZNF516, ZNF608, ZNF684, ZWINT, ZYX

Column: 13073_2020_823_MOESM9_ESM.xlsx-G4_vs_G6_upDEGs-Table_S8_G4_vs_G6_upDEGs
Caption: Using patient cluster-specific DEGs as input (Additional file 2: Figure S7C, Additional file **9**)  Additional file 9: Table S8. Differential genes of groups G1-G6
Genes (467): ABCA1, ABCA13, ACOXL, ACSL1, ACSS3, ADAM9, ADAMTS2, ADM, ADORA2B, AK4, ALDH1A2, ALDH1L2, ALOX5AP, ALPL, ANG, ANKRD22, ANKRD34B, ANLN, ANOS1, ANXA3, AOC1, AQP9, ARHGAP11A, ASPM, ASS1, AURKA, AURKB, AZU1, B3GALNT1, B4GALT2, B4GALT5, BAMBI, BATF2, BCL2A1, BCL6, BHLHA15, BIRC5, BMAL2, BMX, BPI, BRCA1, BST1, BUB1, BUB1B, C1orf167, C3AR1, C5orf47, C8orf88, CA12, CA4, CACNA1E, CAMP, CAPN13, CARD16, CAV1, CAV2, CAVIN3, CCDC150, CCDC71L, CCNA2, CCNB1, CCNB2, CCNE1, CCNE2, CCR2, CCRL2, CD14, CD177, CD274, CDC20, CDC25A, CDC45, CDC6, CDCA2, CDCA3, CDCA5, CDCA8, CDK1, CDKN3, CDT1, CEACAM6, CEACAM8, CENPA, CENPE, CENPF, CENPM, CENPN, CENPW, CEP19, CEP55, CES1, CFAP54, CHAC1, CHAC2, CHEK1, CHPF, CHST8, CITED4, CKAP2L, CKAP4, CKS2, CLDN9, CLEC12A, CLEC12B, CLEC2B, CLEC4D, CLEC5A, CLSPN, CLU, CNGA4, COL17A1, CR1, CRISP3, CST7, CTSD, CXCL1, CXCL8, CYP19A1, CYP1B1, DCC, DDO, DDR2, DEFA4, DEPDC1, DEPDC1B, DERL3, DHFR, DHRS9, DIAPH3, DLGAP5, DRAM1, DSCC1, DTL, DYNLT5, E2F1, E2F7, E2F8, EDNRB, EGF, EGFL7, ELANE, ELL2, EME1, EMP1, ERCC6L, ERLEC1, ESCO2, ESPL1, ETV7, EVI2A, EXO1, EYS, F5, FAM111B, FAM20A, FAM8A1, FAP, FBXL5, FBXO16, FBXO6, FCAR, FCGR1A, FCGR3B, FEN1, FGF13, FGF8, FOLR3, FOXM1, G0S2, GADD45G, GALNT14, GAS6, GBP1, GBP6, GCKR, GDF15, GGH, GINS1, GINS2, GLDC, GMNN, GPR27, GPR84, GPRC5D, GTSE1, GYG1, H1-5, H1-6, H2AC11, H2AC12, H2AC13, H2AC14, H2AC15, H2AC16, H2AC21, H2AC4, H2AC8, H2AX, H2BC10, H2BC11, H2BC12, H2BC13, H2BC14, H2BC15, H2BC17, H2BC18, H2BC21, H2BC3, H2BC5, H2BC6, H2BC7, H2BC8, H2BC9, H3C1, H3C10, H3C11, H3C12, H3C13, H3C2, H3C3, H3C7, H3C8, H4C1, H4C12, H4C13, H4C2, H4C4, H4C6, H4C8, H4C9, HASPIN, HCAR3, HJURP, HMCN1, HMGB3, HMMR, HP, HPDL, HPN, HSP90B1, HSPA13, IFITM10, IFITM3, IGF1, IGFBP2, IL10, IL18RAP, INHBA, INSC, INSYN2B, ISOC2, ITGA1, ITGA7, ITGA8, ITM2C, JCHAIN, JUN, KCNN3, KCTD14, KIF11, KIF14, KIF15, KIF20A, KIF23, KIF2C, KIF4A, KIFC1, KL, KLHDC8B, KNL1, KPNA2, KREMEN1, KY, LCN2, LDHA, LGALS1, LGALSL, LHFPL2, LIG4, LILRA5, LIN7A, LMNB1, LOC102724971, LYSMD1, LYVE1, MAD2L1, MAFG, MANF, MANSC1, MAP1LC3B2, MAP2K6, MAPK14, MARCKS, MCEMP1, MCM10, MCM4, MELK, MET, MGAM2, MGST1, MIXL1, MKI67, MMP9, MPO, MS4A4A, MSRB3, MTARC1, MTHFD2, MYBL2, MYDGF, MYL6B, MYO10, MZB1, NAIP, NAMPT, NBN, NCAPG, NCAPH, NDC80, NECAB1, NECTIN2, NEK2, NMNAT2, NOS1AP, NRN1, NSG2, NT5DC2, NUF2, OCLN, OIP5, OLFM4, OLR1, OMG, OPLAH, OR2B6, ORC1, ORC6, OSM, PARPBP, PBK, PCLAF, PCNA, PCOLCE2, PDCD1LG2, PEAK3, PIF1, PIMREG, PKMYT1, PLAAT2, PLAU, PLBD1, PLK4, PLSCR1, PLSCR2, PNPLA1, POC1A, POLQ, POPDC1, PPARG, PPIB, PRDX4, PROK2, PRRG4, PRTN3, PRUNE2, PSAT1, PTTG1, PTX3, PYCR1, QPCT, RAD51, RECQL4, RETN, RGS16, RGS18, RNASE1, RNASE2, RNASE3, RRM2, S100A12, S100A8, S100A9, SAMD9, SAPCD2, SCN1B, SCN2B, SCN9A, SCO2, SDC1, SDF2L1, SEC11C, SERINC2, SERPINB10, SERPINB2, SERPING1, SGO2, SHCBP1, SIGLEC5, SKA1, SLC16A14, SLC26A8, SLC2A14, SLC2A3, SLC2A5, SLC30A1, SLC51A, SLC7A11, SLC9A4, SLPI, SMARCD3, SNAI1, SOCS3, SOFU1, SPAG5, SPATC1, SPC24, SPC25, SRGN, STEAP4, STMN1, SUCNR1, SYN2, TCF19, TCN1, TDRD9, TEDC2, TGFA, TICRR, TIFA, TIMM10, TIPE3, TK1, TLR2, TLR5, TMEM119, TMEM170B, TMT1B, TNFAIP6, TNFRSF17, TOP2A, TPST1, TPX2, TRIP13, TSHR, TTK, TXN, TXNDC5, TYMS, UAP1, UBE2C, UBE2J1, UBE2T, UCHL1, UHRF1, UPB1, VNN1, VNN2, XBP1, XRCC2, ZDHHC19, ZNF117, ZNF215, ZNF230, ZNF396, ZNF429, ZNF608, ZWINT

Column: 13073_2020_823_MOESM9_ESM.xlsx-G4_vs_G6_downDEGs-Table_S8_G4_vs_G6_downDEGs
Caption: Using patient cluster-specific DEGs as input (Additional file 2: Figure S7C, Additional file **9**)  Additional file 9: Table S8. Differential genes of groups G1-G6
Genes (347): ABCB1, ABCB4, ABLIM1, ABTB3, ACACB, ACOT11, ACSM3, ADAM12, ADAM28, ADAMTS10, ADAMTS5, ADAMTS6, ADD2, ADGRB1, ADGRD1, ADGRG6, AEBP1, AFF3, AGAP6, AKAP12, AKAP6, ALOX15, ALS2CL, ANK1, ANO9, ARHGAP32, ARL17B, ARL4A, ASCC2, ATP13A4, AUTS2, AXIN2, AZIN2, BACE2, BACH2, BAG1, BBOF1, BCAS4, BCL11A, BCL2L1, BLK, BLVRB, BNIP3L, BTNL9, C12orf42, CA8, CACNA2D2, CACNA2D3, CACNB4, CACNG8, CAMK1D, CAPN5, CARNS1, CATSPER2, CCDC141, CD1C, CD200, CD22, CDH1, CDHR1, CDHR3, CDKN1C, CELSR1, CELSR2, CFAP298-TCP10L, CIITA, CLEC10A, CLEC17A, CLEC4F, CLIC5, CLMB, CLNK, CNR2, CNTNAP1, COCH, COL11A2, COL4A3, COL4A4, COL5A3, COL6A2, CR2, CRIP2, CROCC2, CSF1R, CSMD1, CTTNBP2, CYSLTR2, DCAF12, DCLK2, DDR1, DDX11, DEPTOR, DIP2C, DLG2, DLL1, DNAH6, DNLZ, DNMBP, DPM2, EBF4, EEIG1, EGFL8, EML6, ENGASE, ENPP1, EPB41, EPB42, ESR2, ESYT1, FAM153A, FAXDC2, FBLN2, FBXO7, FCER1A, FCER2, FCGBP, FCMR, FCRL1, FCRL2, FCRL3, FCRLA, FECH, FGFR2, FLNB, FLT4, FMNL3, FRMD4A, FRMPD3, FTCDNL1, GATA1, GATA2, GFPT2, GMPR, GPA33, GPM6A, GPR146, GPR20, GPR82, GSPT1, GSTM2, GYPC, HEMGN, HKDC1, HLA-DMB, HLA-DOA, HLA-DOB, HLA-DPA1, HLA-DPB1, HLA-DQA1, HLA-DQA2, HLA-DQB1, HLA-DQB2, HNRNPA1L2, HRK, HSPG2, ID3, IFT172, IGF2BP2, IL11RA, IL5RA, IMMP2L, INPP5F, IQSEC3, ITGB8, JADE3, KCNC3, KLF1, KLF8, KLHDC7A, KLHL29, KLHL3, KLHL32, KLRK1, KNDC1, KRT72, KRT73, KSR2, LAT, LILRA4, LMOD1, LRP1B, LRRC56, LRRN3, LTBP3, LTK, LYNX1, LYPD2, LZTS3, MAN1C1, MAP3K9, MARCHF8, MBNL3, MCF2L, MCF2L2, MFGE8, MFSD2B, MID2, MIMS2, MKRN1, MORN3, MRC2, MRNIP, MYT1L, N4BP3, NELL2, NEO1, NEURL1, NFIX, NIBAN3, NKD1, NOG, NPIPB3, NPIPB4, NPR2, NR1D1, NR4A1, NRCAM, NRXN1, OBSCN, OR2W3, OSBP2, OSBPL10, OVGP1, PAQR7, PASK, PAX5, PDE7B, PDZK1IP1, PHC1, PID1, PITHD1, PITPNM2, PKIG, PLCG1, PLCH2, PLD4, PLEK2, PLEKHA7, PLEKHG1, PLVAP, PLXDC1, PLXNA3, PNPLA7, PPP1R17, PRAG1, PRDM11, PRKN, PRSS33, PRSS53, PSD3, PSMF1, PTGDR2, PTK7, PTPRG, PTPRS, PXDN, RAB2B, RANBP10, RAPGEF3, RASGRF2, RNF207, ROBO3, RORC, RTN1, RUNDC3A, SARDH, SARS2, SASH1, SCART1, SDK2, SEC14L4, SELENBP1, SEZ6L, SFI1, SFRP2, SGSM1, SHISA4, SIGLEC6, SLC12A3, SLC14A1, SLC16A10, SLC18A1, SLC25A39, SLC29A1, SLC38A11, SLC45A3, SLC4A10, SLC7A8, SLC9A7, SMPD3, SNCA, SNED1, SNX22, SORBS3, SPAG8, SPEG, SPIB, SPNS3, SPON1, SRGAP3, STARD9, STMN3, STRADB, STXBP1, SYBU, SYNE2, SYNGAP1, SYT17, TAGLN, TCF7, TCTN1, TENT5C, TESC, TIFAB, TMEM63C, TMOD1, TNK1, TNS1, TOP1MT, TPM2, TPPP, TPPP3, TRIM10, TRIM58, TSPAN5, TSPEAR, TTC24, TTC28, TTC9, TTN, TUBB2A, UBB, UBXN6, VIPR1, WHRN, WNT10B, WNT7A, XKRX, YBX3, YOD1, ZBED3, ZCCHC18, ZDHHC11B, ZDHHC14, ZNF703, ZNF827, ZNF831
